Source: Rummagene, which extracts columns of genes from supplementary tables. Genes are given as human symbols even where the study used another organism, and not in the table's order.

Genes (20): EPM2A, KCNQ1, RRM2B, CLN6, GATM, RET, MYLK, TRIOBP, GLA, AP4E1, SHOC2, PALB2, PTEN, STK11, CLN3, DYRK1A, MARS2, SDHAF1, ADSL, SCN1B
Column: 12920_2023_1582_MOESM2_ESM.xls-Feuil1-Variants_located_in_the_Kozak_sequence_reported_in_ClinVar
Caption: Most of the 20 Kozak variants reported in the ClinVar database (see Supplementary Table **1**)  Additional file 2

Paper: PMC10283289
